Paper: PMC7948229
Source: Rummagene, which extracts columns of genes from supplementary tables. Genes are given as human symbols even where the study used another organism, and not in the table's order.

Column: Table_1.DOCX-0-SampleID
Caption: assembly had high integrity and good quality, ensuring the credibility of the subsequent analysis (**Supplementary Table 1**)  Statistics of metagenomic sequencing data  Click here for additional data file
Genes (6): PSMB4, RRM2, JPT1, BTNL2, RRM1, HLA-DRB1
